Paper: PMC11947124 (part 2 of 6)
Gene lists read by software from the paper's tables and supplementary files (Rummagene). Names were converted to human gene symbols, whatever the organism studied; row order is not kept.

Column: 41419_2025_7562_MOESM1_ESM.docx-67-ENSG00000240803
Genes (36): ACIN1, BAG5, C10orf143, CNN2, CRB2, EED, FUT6, GIPR, GPS1, HDGFL2, HPCA, IL5, KCTD18, MINK1, NPPA, NUS1, PACRGL, PCNX3, PIGW, PIPOX, S100A3, SACK1D, SENP6, SMAD4, SMARCC1, TBC1D31, TMEM82, TNNI3, TRABD, UBAP2, USP27X, WBP1L, WNT11, ZBTB22, ZNF629, ZNF784

Column: 41419_2025_7562_MOESM1_ESM.docx-67-RN7SL231P
Genes (35): ACIN1, BAG5, C10orf143, CNN2, CRB2, EED, FUT6, GIPR, GPS1, HPCA, IL5, KCTD18, MINK1, NPPA, NUS1, PACRGL, PCNX3, PIGW, PIPOX, S100A3, SACK1D, SENP6, SMAD4, SMARCC1, TBC1D31, TMEM82, TNNI3, TRABD, UBAP2, USP27X, WBP1L, WNT11, ZBTB22, ZNF629, ZNF784

Column: 41419_2025_7562_MOESM1_ESM.docx-68-ENSG00000257346
Genes (34): BTBD17, CCDC142, CCDC85C, CYSRT1, FAM220A, FANCM, GGNBP2, GOLPH3L, HDAC1, HEATR6, HSD11B1L, INTS7, MCTP1, NBPF12, NUAK2, PDE12, PRRC2A, PRSS21, PSMC4, RAPGEFL1, RRP8, S1PR1, SLC25A38, SLC6A17, SMG5, STAT2, TLE7, TMEM63A, ZEB2, ZNF219, ZNF254, ZNF420, ZNF624, ZNF79

Column: 41419_2025_7562_MOESM1_ESM.docx-68-RP11-386G11_8
Genes (34): BTBD17, C8orf44-SGK3, CCDC142, CCDC85C, CYSRT1, FAM220A, FANCM, GGNBP2, GOLPH3L, HDAC1, HEATR6, HSD11B1L, INTS7, MCTP1, NBPF12, NUAK2, PDE12, PRRC2A, PRSS21, PSMC4, RAPGEFL1, RRP8, S1PR1, SLC25A38, SLC6A17, SMG5, STAT2, TMEM63A, ZEB2, ZNF219, ZNF254, ZNF420, ZNF624, ZNF79

Column: 41419_2025_7562_MOESM1_ESM.docx-69-ENSG00000165521; 41419_2025_7562_MOESM1_ESM.docx-69-EML5
Genes (31): ARHGAP17, ASAP3, ATF6B, ATG4D, ATXN7L3B, BYSL, CCL21, CLEC20A, DNALI1, FADS2, FOXN2, FPGT-TNNI3K, GFPT2, GLIPR1L2, HEATR3, LHPP, MPND, NBEAL2, NSD2, PBRM1, PHGDH, POU2F3, PRKRA, PROSER3, PTPN23, RAB11FIP4, SLC35B4, STK16, TAF4, TOMM6, XBP1

Column: 41419_2025_7562_MOESM1_ESM.docx-70-ENSG00000213742; 41419_2025_7562_MOESM1_ESM.docx-70-ZNF337-AS1
Genes (32): BIN1, CCDC138, CDKN3, CTNS, DHX16, DUSP10, EGLN1, EGR1, FASN, FOXP3, GEM, HELQ, IBTK, IER3, KMT2E, LGR4, MAPK8, MIPOL1, MPHOSPH6, N4BP1, ORMDL2, RBM27, RBM4B, RPL36AL, RTKN, SHQ1, SLC2A12, TP53BP2, TRIM24, UBE2G1, USP6NL, ZNF281

Column: 41419_2025_7562_MOESM1_ESM.docx-71-ENSG00000115268
Genes (29): APOF, C19orf25, CAMLG, CATSPERQ, CHMP7, DDX20, DMXL2, FAM13B, GEMIN5, GSC2, ICA1L, JAZF1, LRCH3, MACIR, MDM2, MPV17L2, NOAZFP, NOL4L, PINK1, SCP2, SELENOT, SMCO1, SPSB2, TLCD3B, TLK2, TP53INP1, WNK1, XAB2, ZNF444

Column: 41419_2025_7562_MOESM1_ESM.docx-71-RPS15
Genes (28): APOF, C19orf25, CAMLG, CATSPERQ, DDX20, DMXL2, FAM13B, GEMIN5, GSC2, ICA1L, JAZF1, LRCH3, MACIR, MDM2, MPV17L2, NOAZFP, NOL4L, PINK1, SCP2, SELENOT, SMCO1, SPSB2, TLCD3B, TLK2, TP53INP1, WNK1, XAB2, ZNF444

Column: 41419_2025_7562_MOESM1_ESM.docx-72-ENSG00000225855
Genes (30): AAGAB, ADD3, ASPHD1, B3GNT3, CCDC191, DBN1, DCLRE1B, DPF2, EMP2, EPHX2, HACD1, LRRC14, LTA, MAPK1IP1L, NECAP2, PDCL3, PER2, PHACTR1, RAB5A, RAC3, SACK1A, SH3BP5, SLC61A1, TAP1, TMC7, TRANK1, TYMP, USF1, VTI1B, ZNF799

Column: 41419_2025_7562_MOESM1_ESM.docx-72-RUSC1-AS1
Genes (31): AAGAB, ADD3, ASPHD1, B3GNT3, CCDC191, DBN1, DCLRE1B, DPF2, EMP2, EPHX2, HACD1, LRRC14, LTA, MAPK1IP1L, MICAL2, NECAP2, PDCL3, PER2, PHACTR1, RAB5A, RAC3, SACK1A, SH3BP5, SLC61A1, TAP1, TMC7, TRANK1, TYMP, USF1, VTI1B, ZNF799

Column: 41419_2025_7562_MOESM1_ESM.docx-73-ENSG00000179577; 41419_2025_7562_MOESM1_ESM.docx-73-KB-1552D7_2
Genes (31): AASDHPPT, ADAMTSL5, ADRA2B, ALKBH4, BRCA1, C4orf46, CBX4, CCNJL, CKAP2, DCP1B, EFCAB12, FAM133B, GPRIN1, JAGN1, LSM6, LSP1, MRPL20, MSANTD2, MYCBP, NFE2L1, PGM3, PRCD, RAB4B, RDH14, RPL10A, SEZ6, SLC36A1, SNAP29, TOE1, TPD52L1, USP33

Column: 41419_2025_7562_MOESM1_ESM.docx-74-ENSG00000244266; 41419_2025_7562_MOESM1_ESM.docx-74-RP11-112N23_1
Genes (30): APOE, BLTP3B, C19orf12, CAPN7, CENPP, CFAP276, CIDEB, COA8, DGCR2, DTD2, ESCO2, GOLM2, GRINA, HELB, HSDL2, LRRC43, MLXIP, NHLRC3, NME3, PAN2, PHF21A, PRSS8, RNF121, RUMY2, SEZ6L2, SPOCD1, SPTB, TMEM260, WFS1, ZNF407

Column: 41419_2025_7562_MOESM1_ESM.docx-75-ENSG00000275714
Genes (29): BNIP3L, CCDC85B, CDC16, CIMIP6, DENND4C, DMTN, GRSF1, GTF2E2, LMTK2, MAP10, MCL1, MPI, MYD88, NDUFS7, PARD6B, PARP3, PCMTD1, PHF23, PROCR, RASSF3, RBM26, SEC11C, SLC1A5, SPDL1, SUPT16H, TFAP2E, TPP1, ZNF16, ZNF485

Column: 41419_2025_7562_MOESM1_ESM.docx-75-HIST1H3A
Genes (28): BNIP3L, CCDC85B, CDC16, CIMIP6, DENND4C, DMTN, GRSF1, GTF2E2, LMTK2, MAP10, MCL1, MPI, MYD88, NDUFS7, PARD6B, PARP3, PCMTD1, PHF23, PROCR, RASSF3, RBM26, SEC11C, SPDL1, SUPT16H, TFAP2E, TPP1, ZNF16, ZNF485

Column: 41419_2025_7562_MOESM1_ESM.docx-76-ENSG00000228265
Genes (26): ANKRD16, ASCC2, CBARP, CENPA, CRBN, CXCR5, CYP2R1, DENR, GLT8D1, GOLGA1, IL26, METTL27, MFAP3L, MRPL10, NR2C1, PARP12, PRDM1, RAD23A, SLC35B3, STARD6, SZT2, TBX10, TMEM145, TRIM27, TRMT10A, XIRP1

Column: 41419_2025_7562_MOESM1_ESM.docx-76-RALY-AS1
Genes (27): ANKRD16, ASCC2, CBARP, CENPA, CRBN, CXCR5, CYP2R1, DENR, GLT8D1, GOLGA1, IL26, METTL27, MFAP3L, MRPL10, MSL3B, NR2C1, PARP12, PRDM1, RAD23A, SLC35B3, STARD6, SZT2, TBX10, TMEM145, TRIM27, TRMT10A, XIRP1

Column: 41419_2025_7562_MOESM1_ESM.docx-77-ENSG00000185800
Genes (38): AGGF1, AKR1A1, ANGPTL4, BCAR1, C1orf35, CAMKK2, COX7A2L, ENTPD7, FOXS1, ICE1, IKBKG, MAFA, MAN2C1, MCTS1, METTL4, NAA10, NCBP2AS2, NUDT22, OTUD7A, PIDD1, PLPPR2, PLVAP, POLA2, PPP6R2, PSMB10, RCBTB1, RNF103-CHMP3, SLAIN2, SLC35E2B, SLC8B1, SMIM30, STAC2, UFC1, USP35, VILL, WDR33, YPEL5, ZNF25

Column: 41419_2025_7562_MOESM1_ESM.docx-77-DMWD
Genes (36): AGGF1, AKR1A1, ANGPTL4, BCAR1, C1orf35, CAMKK2, COX7A2L, ENTPD7, FOXS1, ICE1, IKBKG, MAFA, MAN2C1, MCTS1, METTL4, NAA10, NCBP2AS2, NUDT22, OTUD7A, PIDD1, PLPPR2, POLA2, PPP6R2, PSMB10, RCBTB1, SLAIN2, SLC35E2B, SLC8B1, SMIM30, STAC2, UFC1, USP35, VILL, WDR33, YPEL5, ZNF25

Column: 41419_2025_7562_MOESM1_ESM.docx-78-ENSG00000214447
Genes (26): ADAT1, ALKBH3, ATG9B, ATP13A3, C17orf78, CCNQ, CERT1, DENND2B, DENND4A, GATM, ITLN2, LPIN1, MTMR2, NAA80, NBPF1, NELFE, ODF2, RAMP2, SCG5, SETD1B, SLC2A3, SNX10, THRAP3, TPPP2, USP40, ZNF567

Column: 41419_2025_7562_MOESM1_ESM.docx-79-ENSG00000127831; 41419_2025_7562_MOESM1_ESM.docx-79-VIL1
Genes (31): AGBL5, ARL5A, ATG16L1, ATRN, BORCS6, C10orf88, CCNY, CCT4, CFAP221, CYB561D1, DCTN1, DYNLT2B, FDPS, FGFR4, HARS1, JMJD4, KCTD16, LAMTOR3, LANCL2, P4HB, PCBP1, PCGF6, PPP2R5E, PTCD3, PTGDR2, SDHD, SOCS1, STIM1, TSPAN4, UQCC5, ZNF571

Column: 41419_2025_7562_MOESM1_ESM.docx-80-ENSG00000175463
Genes (31): ANKHD1-EIF4EBP3, BTN2A2, CAMK2B, COQ10A, COX4I1, CTSS, DIAPH3, DRC8, EBPL, ITPR3, LPO, LRIG2, MCCD1, MRPL44, NINJ1, OPRL1, OR1F1, PELI1, PYGO2, RET, RIF1, TAS1R2, TIMM50, TIPE1, TMC6, TMEM35B, TNFRSF25, TRAF3IP2, UQCRFS1, ZNF853, ZSCAN22

Column: 41419_2025_7562_MOESM1_ESM.docx-80-TBC1D10C
Genes (29): BTN2A2, CAMK2B, COQ10A, COX4I1, CTSS, DIAPH3, DRC8, EBPL, ITPR3, LPO, MCCD1, MRPL44, NINJ1, OPRL1, OR1F1, PELI1, PYGO2, RET, RIF1, TAS1R2, TIMM50, TIPE1, TMC6, TMEM35B, TNFRSF25, TRAF3IP2, UQCRFS1, ZNF853, ZSCAN22

Column: 41419_2025_7562_MOESM1_ESM.docx-81-ENSG00000275445
Genes (33): ALG8, AP1S1, APOOL, AXIN1, BEX2, CBX7, CDON, CENPI, CMKLR1, COX4I2, DGKE, FAM149B1, GIT2, H2BC12, HK1, INTS1, JUNB, KIAA1586, MAP3K5, MYO5C, MZT1, NAP1L1, PHF1, POLRMT, POMT2, SELENOF, SLC25A36, SLC35F6, SLC7A8, SPCS1, VPS4B, ZNF213, ZNF428

Column: 41419_2025_7562_MOESM1_ESM.docx-81-CTD-2649C14_3
Genes (32): ALG8, AP1S1, APOOL, AXIN1, BEX2, CBX7, CDON, CENPI, CMKLR1, COX4I2, DGKE, FAM149B1, GIT2, H2BC12, HK1, INTS1, JUNB, KIAA1586, MAP3K5, MYO5C, MZT1, NAP1L1, PHF1, POLRMT, POMT2, SLC25A36, SLC35F6, SLC7A8, SPCS1, VPS4B, ZNF213, ZNF428

Column: 41419_2025_7562_MOESM1_ESM.docx-83-ENSG00000204577
Genes (27): ADAD2, ANXA2R, ARPP19, C6orf47, CD14, COL11A2, COL6A1, DOLPP1, ERF, FNDC11, GNL3, GPT, KIF3C, MIF4GD, NPHP4, PES1, PRMT2, PSME3IP1, RPUSD1, SHFL, SMIM8, SPACA9, TAF8, UBR7, WFDC3, ZC3H4, ZFYVE27

Column: 41419_2025_7562_MOESM1_ESM.docx-83-LILRB3
Genes (26): ADAD2, ANXA2R, ARPP19, C6orf47, CD14, COL11A2, COL6A1, DOLPP1, ERF, FNDC11, GPT, KIF3C, MIF4GD, NPHP4, PES1, PRMT2, PSME3IP1, RPUSD1, SHFL, SMIM8, SPACA9, TAF8, UBR7, WFDC3, ZC3H4, ZFYVE27

Column: 41419_2025_7562_MOESM1_ESM.docx-84-ENSG00000131069; 41419_2025_7562_MOESM1_ESM.docx-84-ACSS2
Genes (29): ANLN, ASPG, BRD8, CBLN3, CCDC32, CD300LF, CDC5L, CDR2, CENPV, CSTF2, DDX1, DTYMK, ECE2, EIF1AX, ELMO2, LENG8, MTBP, NFE2L3, NLRX1, PLBD2, RDH5, ROCK1, RPL23, SIRT2, TDG, TMEM14B, TRIM63, ZFAND5, ZNF823

Column: 41419_2025_7562_MOESM1_ESM.docx-85-ENSG00000250584; 41419_2025_7562_MOESM1_ESM.docx-85-LINC01511
Genes (28): ABCD1, ACYP1, ANO8, ANXA9, AP1M1, CHAF1B, CHPT1, CSDE1, EIF2D, ERGIC1, GLO1, GOLPH3, GRAP2, HTRA3, NAA20, NOPCHAP1, OBI1, PAPOLA, PRKCQ, PRR30, RRM2B, SPACA6, SPR, TEAD1, TECPR1, TMEM230, TNNI1, TRMU

Column: 41419_2025_7562_MOESM1_ESM.docx-86-ENSG00000096070; 41419_2025_7562_MOESM1_ESM.docx-86-BRPF3
Genes (35): AFF1, B3GNT9, BLTP3A, CCDC107, EXOC6, GMEB2, GMPPB, HAVCR2, KLHDC10, MED17, MIP, MRPS31, MTHFSD, NOD1, PLEKHA7, PPT1, RSPH14, S100A16, SEMA4B, SEPTIN1, SLC7A6, SPG11, SPG21, SRFBP1, STARD5, STUB1, TBL2, TCP11L2, TXN, USP10, USP37, WARS1, ZDHHC24, ZNF319, ZNF587

Column: 41419_2025_7562_MOESM1_ESM.docx-87-ENSG00000260007
Genes (30): ABHD14B, AK7, APEH, ASB7, ATP6AP1, ATXN1, BAD, BRME1, CAMK2G, CAMKMT, CAMSAP2, CCDC71L, ERBB2, FBXO43, FBXO6, FEN1, GDPD3, KIDINS220, KREMEN1, MIEN1, NOL10, PPP1CB, RELCH, TMEM147, TMEM161A, TMEM234, USP53, WAS, ZBED8L, ZNF892

Column: 41419_2025_7562_MOESM1_ESM.docx-87-RP11-315D16_2
Genes (29): ABHD14B, AK7, APEH, ASB7, ATP6AP1, ATXN1, BAD, BRME1, CAMK2G, CAMKMT, CAMSAP2, CCDC71L, ERBB2, FBXO43, FBXO6, FEN1, GDPD3, KIDINS220, KREMEN1, MIEN1, NOL10, PPP1CB, RELCH, TMEM147, TMEM161A, TMEM234, USP53, WAS, ZBED8L

Column: 41419_2025_7562_MOESM1_ESM.docx-88-ENSG00000239082; 41419_2025_7562_MOESM1_ESM.docx-88-RNU7-170P
Genes (31): DBP, DBR1, DDRGK1, F8, GPR158, HCFC1, IFT25, KDM2B, KLHL42, LIN7C, MEIOB, MOB3A, MRFAP1L1, MSH5, MTHFD1L, NUDCD1, RALY, RASD1, REV3L, RNF13, RNF216, RO60, SCAPER, SMIM26, SOST, SPRTN, TBC1D14, TCIRG1, TRIT1, YWHAE, ZNF585B

Column: 41419_2025_7562_MOESM1_ESM.docx-89-ENSG00000080823; 41419_2025_7562_MOESM1_ESM.docx-89-MOK
Genes (34): ACVR1B, ARID3B, BBS4, C3AR1, CAMK2N1, CARM1, CHMP1A, CIMAP2, CRYAB, DUSP19, EIF4G2, GOLIM4, GPX4, ITSN2, MCCC1, NAIF1, PIM1, PLA2G4C, POLR3K, PPP1R14A, PRRT1, RPS10-NUDT3, RRS1, SLC27A3, SNRNP27, TAPT1, THUMPD3, TMEM132A, TRAF7, TYW1B, ZBED8, ZNF136, ZNF440, ZNF670

Column: 41419_2025_7562_MOESM1_ESM.docx-90-ENSG00000154710
Genes (32): CCM2, CDK10, CKS2, CTNNA1, DUSP11, EIF3L, FANCE, FOXRED2, FRYL, GDI1, GPHA2, KAT7, LEFTY2, LRRC24, MED25, MRPL9, NCOA2, NOL12, PNKD, RIC8A, RSRC2, SEC61B, SKA1, SLC44A4, SLX9, SPATA9, ST6GAL1, TBC1D17, UHMK1, ZNF181, ZNF707, ZP3

Column: 41419_2025_7562_MOESM1_ESM.docx-90-RABGEF1
Genes (33): CCM2, CDK10, CKS2, CTNNA1, DUSP11, EIF3L, FANCE, FOXRED2, FRYL, GDI1, GPHA2, H3C3, KAT7, LEFTY2, LRRC24, MED25, MRPL9, NCOA2, NOL12, PNKD, RIC8A, RSRC2, SEC61B, SKA1, SLC44A4, SLX9, SPATA9, ST6GAL1, TBC1D17, UHMK1, ZNF181, ZNF707, ZP3

Column: 41419_2025_7562_MOESM1_ESM.docx-91-RP11-729L2_2
Genes (26): APH1A, ARPC3, ASPM, BCCIP, BMP1, C12orf57, CD163L1, DEGS2, ERVH48-1, FCF1, FGD5, FGF8, IGF2BP3, ILDR2, KRABD2, MEIOSIN, NIBAN1, OTUB1, PLRG1, RBM6, RRP9, SYNJ1, TCP1, TGFBR3L, UROD, ZNF217

Column: 41419_2025_7562_MOESM1_ESM.docx-92-SNX14
Genes (26): AMZ1, ASL, C1orf216, C6orf136, CNNM3, CORO1B, DNMT1, EEIG1, EFHD2, FBXL20, IMPA2, LAP3, LRRC61, NETO2, POLR2A, PPP1R16A, PYGB, RAP1A, REV1, RND1, SEC16A, SLC39A10, SNRNP35, SPAG6, TMC6, TTC23

Column: 41419_2025_7562_MOESM1_ESM.docx-93-ENSG00000236677
Genes (30): CANT1, CARD6, CKS1B, DAD1, DCAF16, DSN1, GABPA, GOLT1B, HMGB2, HPCAL4, KCMF1, LRRC37A3, MAGEH1, MIDEAS, PAFAH1B1, PIK3C3, PTGES3, RPL6, RRM1, SAP30L, SETD5, SUPT4H1, TAX1BP3, TMED7, TPCN1, TPRKB, TTC1, VDAC2, WASHC3, ZNF600

Column: 41419_2025_7562_MOESM1_ESM.docx-93-AP000688_11
Genes (30): CANT1, CARD6, CKS1B, DAD1, DCAF16, DSN1, GABPA, GOLT1B, HMGB2, HPCAL4, KCMF1, LRRC37A3, MAGEH1, MIDEAS, PAFAH1B1, PIK3C3, PTGES3, RPL6, RRM1, SAP30L, SETD5, SPATA9, SUPT4H1, TAX1BP3, TMED7, TPCN1, TPRKB, VDAC2, WASHC3, ZNF600

Column: 41419_2025_7562_MOESM1_ESM.docx-95-ENSG00000088387; 41419_2025_7562_MOESM1_ESM.docx-95-DOCK9
Genes (34): ABCB9, ACOX2, ANKRD27, CADM4, CCDC22, CNOT3, COQ7, CTDSPL2, E2F3, FCGR2B, FZD7, GPR153, IFRD1, ISLR2, KMT2D, KRR1, LDAH, METTL26, MIA2, MOSMO, OSBPL5, PRSS53, PSMC3, RBM25, RPL35, SAP130, SLC9A1, SSBP3, SSC5D, TP53TG5, TWSG1, TYK2, ZMYM1, ZNF75D

Column: 41419_2025_7562_MOESM1_ESM.docx-96-ENSG00000254814; 41419_2025_7562_MOESM1_ESM.docx-96-RP11-535A19_1
Genes (35): AARSD1, ACAP1, AFG1L, ASTL, ATP13A2, ATP2B4, CAB39, CCDC183, CD53, DKK4, DNAJC24, DPP9, EPS8L1, H2AC7, HACL1, JKAMP, LRCH4, MXI1, NTHL1, NUDT17, PIK3R3, PSMA6, RAPH1, RNF32, RPL27A, RYK, SEMA6B, SLK, SPMIP3, SPTBN4, SRSF6, TRADD, TTC17, VKORC1, XKR9

Column: 41419_2025_7562_MOESM1_ESM.docx-97-ENSG00000162520; 41419_2025_7562_MOESM1_ESM.docx-97-SYNC
Genes (30): AGRP, BEND6, EOLA1, FARP1, FNIP1, GLE1, GLT8D2, HMOX1, HPS5, KIAA0586, KPNA1, MTFR1, MYBL1, NUDCD2, PEAR1, POLE2, RNF14, RNFT1, SCARF2, SGK3, SLC35A2, SPATA1, STAT6, TOMM40L, TPGS1, UBXN7, UPP2, ZACN, ZC3H13, ZNRF1

Column: 41419_2025_7562_MOESM1_ESM.docx-98-ENSG00000279255
Genes (32): ACOT13, APBB3, BMI1, BSCL2, CDCA8, CEP162, CHM, CSPG4, DCUN1D4, ELK4, ESCO1, FASTK, KCNIP3, LEO1, MIGA1, NAE1, NFE2L2, NRL, NT5M, PCGF1, PDE7A, PDZD8, PLAGL2, PMS2, RADIL, SAMSN1, SLC25A26, SNX6, TIMM8B, VAV1, VPREB3, WFIKKN2

Column: 41419_2025_7562_MOESM1_ESM.docx-98-LA16c-380A1_2
Genes (32): ACOT13, APBB3, BMI1, BSCL2, CDCA8, CEP162, CHM, CSPG4, DCUN1D4, ELK4, ESCO1, FASTK, KCNIP3, LCN6, LEO1, MIGA1, NAE1, NFE2L2, NRL, NT5M, PCGF1, PDE7A, PDZD8, PLAGL2, PMS2, RADIL, SAMSN1, SLC25A26, SNX6, TIMM8B, VPREB3, WFIKKN2

Column: 41419_2025_7562_MOESM1_ESM.docx-99-ENSG00000169032; 41419_2025_7562_MOESM1_ESM.docx-99-MAP2K1
Genes (31): ATP6V1D, BCKDK, CALML6, CLDND2, ERBIN, FAM47E, FITM2, FYB1, GSE1, HMCN1, IFNL1, INTS6L, LACTB2, LRRC42, LTF, MMAA, MTRF1, NEDD4L, NPC1, OPA3, PPP2R3C, PUS3, RHOA, RITA1, SF3B6, SH3BGRL2, SLC51A, SYNGR2, TICAM1, TMTC4, TWF2

Column: 41419_2025_7562_MOESM1_ESM.docx-100-ENSG00000165458
Genes (32): ACTL6B, B4GALT2, BTN2A1, CHORDC1, CORO1C, EIF2S1, ERCC6, ETF1, FBXO24, FTCD, GPS2, GTF2F1, HAPLN2, LDAF1, MACO1, MARCHF3, NDUFC2, NUDC, OSGEP, OVCA2, PIP5KL1, POMZP3, PREX1, PUDP, RINL, RPS15A, SDCBP2, SIX4, TTC8, VAMP3, ZNF335, ZSCAN29

Column: 41419_2025_7562_MOESM1_ESM.docx-100-INPPL1
Genes (31): ACTL6B, B4GALT2, BTN2A1, CHORDC1, CORO1C, EIF2S1, ERCC6, ETF1, FBXO24, FTCD, GPS2, GTF2F1, HAPLN2, LDAF1, MACO1, NDUFC2, NUDC, OSGEP, OVCA2, PIP5KL1, POMZP3, PREX1, PUDP, RINL, RPS15A, SDCBP2, SIX4, TTC8, VAMP3, ZNF335, ZSCAN29

Column: 41419_2025_7562_MOESM1_ESM.docx-101-ENSG00000258716; 41419_2025_7562_MOESM1_ESM.docx-101-RP11-661G16_2
Genes (29): ALG2, ASPDH, ATF4, CATSPERE, CHD8, CILP, COQ6, DNAAF10, DRAM1, ECT2, EIF4G3, EXOSC6, FMNL2, GET4, LRP4, MAN1A2, MAP3K6, MELTF, NADK, NDUFB7, PHYKPL, PSMC5, PTGES2, RAD54B, RNF11, SPRED2, SSMEM1, UBA1, ZBTB9

Column: 41419_2025_7562_MOESM1_ESM.docx-102-ENSG00000121390
Genes (32): ARHGAP35, ARVCF, ATRIP, BCL9L, C22orf39, CCDC194, CTRL, DNAJC5G, DNTTIP1, EPS8L2, FBXW4, GABPB1, GPSM3, GPT2, H6PD, HLX, IGBP1, MGST3, MROH6, MYOM3, N4BP2, OSBPL6, PLPP7, RABAC1, TLCD5, TLNRD1, TMEM11, TMEM63B, TPRN, TUT1, YAE1, ZFYVE28

Column: 41419_2025_7562_MOESM1_ESM.docx-102-PSPC1
Genes (31): ARHGAP35, ARVCF, ATRIP, BCL9L, C22orf39, CTRL, DNAJC5G, DNTTIP1, EPS8L2, FBXW4, GABPB1, GPSM3, GPT2, H6PD, HLX, IGBP1, MGST3, MROH6, MYOM3, N4BP2, OSBPL6, PLPP7, RABAC1, TLCD5, TLNRD1, TMEM11, TMEM63B, TPRN, TUT1, YAE1, ZFYVE28

Column: 41419_2025_7562_MOESM1_ESM.docx-104-ENSG00000234693
Genes (35): ALDH16A1, AMACR, C1D, CCDC51, CDCA7, CORO1A, COX6C, CSNK1D, CYB561D2, DCAKD, DCTN2, DENND5B, FGF18, GPRC5C, ITGA3, KDM6A, LIG1, MRPL40, MYO7B, OSBPL7, PAIP2B, PINX1, PLCG2, PPP1R12B, PUM2, RFX1, SHARPIN, SMARCC2, SSUH2, TMEM141, TSPYL1, TTLL9, UBA6, WNT7B, ZNF580

Column: 41419_2025_7562_MOESM1_ESM.docx-104-RP4-530I15_6
Genes (35): ALDH16A1, AMACR, C1D, CCDC51, CDCA7, CHD2, CORO1A, COX6C, CSNK1D, CYB561D2, DCAKD, DCTN2, DENND5B, FGF18, GPRC5C, ITGA3, KDM6A, LIG1, MRPL40, MYO7B, OSBPL7, PINX1, PLCG2, PPP1R12B, PUM2, RFX1, SHARPIN, SMARCC2, SSUH2, TMEM141, TSPYL1, TTLL9, UBA6, WNT7B, ZNF580

Column: 41419_2025_7562_MOESM1_ESM.docx-105-ENSG00000113068
Genes (30): AGER, AP4E1, ATP9B, BBX, CISD2, COX16, CREG1, FN3K, FOXR1, JRKL, LAMB2, MBOAT1, MDH1B, NAT10, NBN, NCAPD2, NRF1, PLSCR2, PSIP1, SAP18, SKA3, SLC30A3, ST6GALNAC1, STX5, TBC1D19, TGDS, TTC24, TTC7B, UBAP1, USP24

Column: 41419_2025_7562_MOESM1_ESM.docx-105-PFDN1
Genes (31): AGER, AP4E1, ATP9B, BBX, C2orf15, CISD2, COX16, CREG1, FN3K, FOXR1, JRKL, LAMB2, MBOAT1, MDH1B, NAT10, NBN, NCAPD2, NRF1, PLSCR2, PSIP1, SAP18, SKA3, SLC30A3, ST6GALNAC1, STX5, TBC1D19, TGDS, TTC24, TTC7B, UBAP1, USP24

Column: 41419_2025_7562_MOESM1_ESM.docx-106-ENSG00000261357
Genes (28): AP3B1, APOA5, BCS1L, C6orf62, CD83, CEPT1, CTTNBP2NL, DCAF11, DNAJC27, ERICH4, FAM161B, FHOD1, GCC2, GCLM, JAK2, LY9, MYBPC2, NAGPA, NAMPT, NSD3, PEBP4, PLEKHA4, PPP1R3D, PPP2R5C, RNASEH2C, TRMT1, ZAR1L, ZNF747

Column: 41419_2025_7562_MOESM1_ESM.docx-106-RP11-626G11_1
Genes (29): AP3B1, APOA5, BCS1L, C6orf62, CD83, CEPT1, CTTNBP2NL, DCAF11, DNAJC27, ERICH4, FAM161B, FHOD1, GCC2, GCLM, JAK2, LY9, MYBPC2, NAGPA, NAMPT, NSD3, PEBP4, PLA2G2C, PLEKHA4, PPP1R3D, PPP2R5C, RNASEH2C, TRMT1, ZAR1L, ZNF747

Column: 41419_2025_7562_MOESM1_ESM.docx-107-ENSG00000102580; 41419_2025_7562_MOESM1_ESM.docx-107-DNAJC3
Genes (29): AARS2, ANKRD31, AP1S2, AZU1, COP1, DDX49, DHX38, FBXL5, FSCN2, GFOD1, GTF3A, IPO9, MIX23, MYCL, NHLH1, NOP16, NPM2, PDS5B, PFN1, PJVK, PLA2G4D, PLXNB3, RAVER2, RPL19, RPS28, SBF2, SNU13, TBC1D8, ZC3H3

Column: 41419_2025_7562_MOESM1_ESM.docx-108-ENSG00000105176; 41419_2025_7562_MOESM1_ESM.docx-108-URI1
Genes (33): AAK1, ALDH1B1, ANAPC13, ATP2A3, AUNIP, CHCHD6, CHERP, CTF1, ELP4, EMC9, ESPL1, FAM241B, GMDS, GPI, IGFBP4, LYPD3, MYO19, PEX6, PHLPP2, RAPGEF3, RBM17, REEP3, RPP38, RSF1, SEC23IP, SLC49A4, TBC1D10A, TEX9, VARS1, WIZ, YIPF2, ZBTB3, ZNF852

Column: 41419_2025_7562_MOESM1_ESM.docx-109-ENSG00000149548
Genes (35): AACS, AMPD3, ARFGAP2, CAMK2N2, CDC20, CFAP74, COMMD9, COX11, DARS1, DLEC1, DSCAML1, EZR, FAHD1, HAX1, HJURP, HSD17B12, INO80B, KANSL1, LEMD2, MED26, NDUFAF4, NGFR, PDLIM7, PPM1F, PPP1R1B, RAB34, RASA4, RPL24, SACK1F, TMEM87A, TUBB8B, UTP25, WDR4, WNT2B, XPC

Column: 41419_2025_7562_MOESM1_ESM.docx-109-CCDC15
Genes (34): AACS, AMPD3, ARFGAP2, CAMK2N2, CDC20, CFAP74, COMMD9, COX11, DARS1, DLEC1, DSCAML1, EZR, FAHD1, HAX1, HJURP, HSD17B12, INO80B, KANSL1, LEMD2, MED26, NDUFAF4, NGFR, PDLIM7, PPM1F, PPP1R1B, RAB34, RASA4, RPL24, SACK1F, TMEM87A, UTP25, WDR4, WNT2B, XPC

Column: 41419_2025_7562_MOESM1_ESM.docx-110-ENSG00000182010; 41419_2025_7562_MOESM1_ESM.docx-110-RTKN2
Genes (37): ADO, ANXA6, ASAH1, B4GALT4, CAD, CBLL1, CCNG1, CCNT1, COXFA4L2, DCP1A, DDX50, DERL1, GNPAT, HNRNPM, IRF6, KIAA0040, KLF1, PIK3C2A, PIM3, PLEKHB2, POLI, RAB25, SDCCAG8, SERPINH1, SMAD3, TP53RK, TRIM41, TRPV6, TSLIG2, TTC4, UCHL5, USP14, USP3, VOPP1, VPS13A, YY1AP1, ZNF559-ZNF177

Column: 41419_2025_7562_MOESM1_ESM.docx-111-ENSG00000260710
Genes (31): AADACL4, ANAPC16, ATG12, BCR, DBNDD2, DGKG, EIF1B, GAS2, GPSM2, HEMK1, KRCC1, LBX2, MAP2K7, MKRN3, MTLN, NDUFB10, P2RY1, PAAF1, PACS1, PDLIM4, PHF20L1, PPP6R3, PRX, RBM23, SCN2B, SCRN3, SLC30A6, SNX15, SRSF2, ST6GALNAC4, XXYLT1

Column: 41419_2025_7562_MOESM1_ESM.docx-111-RP11-616M22_7
Genes (32): AADACL4, ANAPC16, ATG12, BCR, DBNDD2, DGKG, EIF1B, GAS2, GPSM2, HEMK1, KRCC1, LBX2, MAP2K7, MKRN3, MTLN, NDUFB10, P2RY1, PAAF1, PACS1, PDLIM4, PHF20L1, PPP6R3, PRX, RBM23, SCN2B, SCRN3, SLC30A6, SNX15, SRSF2, ST6GALNAC4, XXYLT1, ZNRF3

Column: 41419_2025_7562_MOESM1_ESM.docx-112-ENSG00000252200; 41419_2025_7562_MOESM1_ESM.docx-112-snoZ6
Genes (32): ADAMTSL4, ALDH6A1, C2CD3, CBR4, CCNI, CHST14, DCBLD1, DYNLRB1, EDEM1, EVI5L, FRAT1, HEATR1, HYPK, LARS2, LSM4, MAP3K12, MCM8, MTFMT, NFIX, PLD3, PNISR, PNLDC1, PREB, PSMD2, RIPPLY3, SAXO2, SELENOI, SLC5A3, TMEM161B, TRAF5, UBE3A, ZBTB21

Column: 41419_2025_7562_MOESM1_ESM.docx-113-ENSG00000127125; 41419_2025_7562_MOESM1_ESM.docx-113-PPCS
Genes (31): ACTG1, ANAPC1, ATP8B2, BST2, C12orf75, C8orf82, CCDC159, CCDC34, DTD1, EDF1, FAM53C, GMCL1, H2AC4, H3C8, HPN, IL12A, LMAN1, LURAP1, NOTUM, OGDH, PCNX4, PDCD2L, RCOR2, RPL3, SMARCAL1, TAFA3, TLL2, TMPRSS5, TNFSF14, TOMM20, TSPYL2

Column: 41419_2025_7562_MOESM1_ESM.docx-114-ENSG00000163704
Genes (33): AMIGO3, ARG2, CHMP3, CLIP2, CREB3L1, CSF1R, DPY19L3, EPC1, GNG10, H2BC18, H3C6, H4C12, HIPK2, IL6ST, LIG4, LYL1, MYH9, NGDN, NR1I3, PDGFRA, PLCXD1, PRAG1, PRKAG2, PYURF, RAI1, RRAGA, SFN, ST7L, TFRC, TGFBR1, TMEM45A, TOB1, TPM4

Column: 41419_2025_7562_MOESM1_ESM.docx-114-PRRT3
Genes (33): AMIGO3, ARG2, CHMP3, CLIP2, CREB3L1, CSF1R, DPY19L3, EPC1, GNG10, H2BC18, H3C6, H4C12, HIPK2, IL6ST, LIG4, LYL1, MYH9, NGDN, NR1I3, PDGFRA, PLCXD1, PRKAG2, PYURF, RAI1, RRAGA, SFN, SNRNP27, ST7L, TFRC, TGFBR1, TOB1, TPM4, TRPV1

Column: 41419_2025_7562_MOESM1_ESM.docx-115-ENSG00000176170; 41419_2025_7562_MOESM1_ESM.docx-115-SPHK1
Genes (31): AFG3L2, AKAP3, AKIRIN1, BBIP1, BICD1, CCL19, CCNJ, CD274, CDK11A, CEP164, CPNE7, CYBC1, ESS2, ESYT1, GGN, HAT1, ITGAM, NANOS2, NEK7, NMI, NOTCH3, OGT, PCDHGB1, PDHB, PLEKHN1, POU5F1, RAP2C, SEC24D, SMURF2, ZNF665, ZYX

Column: 41419_2025_7562_MOESM1_ESM.docx-116-ENSG00000222438; 41419_2025_7562_MOESM1_ESM.docx-116-RNU6-1077P
Genes (34): ABCC11, ABHD1, AHI1, CCIN, CDC42BPA, CSNK2A1, EIF2B4, EMC7, FAAP20, GDF5, GOSR2, GUK1, KLHL30, KRTAP5-6, LTB4R, MYADML2, NAP1L4, NARF, PIGM, PLEKHG2, PMPCB, PTGDS, RAP2B, RERE, RNF145, SUCLA2, TAF1, TAF11, TANC1, TESK1, TMEM139, TMEM151A, TMT1B, TRAPPC5

Column: 41419_2025_7562_MOESM1_ESM.docx-117-ENSG00000182117; 41419_2025_7562_MOESM1_ESM.docx-117-NOP10
Genes (31): ACACA, APRT, BAIAP3, BAP1, C18orf54, C4A, C5orf24, CEP55, CNOT6, CREBRF, ESAM, GFM2, GPLD1, IQSEC2, MPIG6B, NPBWR2, NRROS, PCOLCE, PEX12, PIF1, PLEKHF2, RRN3, SGMS1, SP4, TIGD4, TIGD7, TMEM278, TMEM44, TNFAIP2, TTC19, ZBTB16

Column: 41419_2025_7562_MOESM1_ESM.docx-118-ENSG00000124795
Genes (30): ADPRM, CSAD, CUL4A, DHDDS, EOLA2, FBF1, FCHO1, H2BC9, IL33R, KIAA2013, LY6G5C, MOV10L1, MRPL53, MTX1, MYO6, NDUFA9, NTAQ1, PCDH1, PRICKLE1, PRKAB2, RAD9A, RBM38, SLX4, SMIM5, TCTN2, TET3, TMEM135, TMEM231, USP22, ZNF227

Column: 41419_2025_7562_MOESM1_ESM.docx-118-DEK
Genes (29): ADPRM, CSAD, CUL4A, DHDDS, EOLA2, FBF1, FCHO1, H2BC9, IL33R, KIAA2013, MOV10L1, MRPL53, MTX1, MYO6, NDUFA9, NTAQ1, PCDH1, PRICKLE1, PRKAB2, RAD9A, RBM38, SLX4, SMIM5, TCTN2, TET3, TMEM135, TMEM231, USP22, ZNF227

Column: 41419_2025_7562_MOESM1_ESM.docx-119-ENSG00000198040; 41419_2025_7562_MOESM1_ESM.docx-119-ZNF84
Genes (26): ACAP3, ACP2, AEBP2, AIMP2, C16orf89, CINP, EEF2K, EGFL8, ETFRF1, FGD4, ING2, MTG2, NDFIP2, PLIN5, PPA2, PRH1, PTBP3, RBM15, RBM42, TBCD, TOP3B, TSLIG1, TXNDC5, UBE2A, WEE1, ZNF768

Column: 41419_2025_7562_MOESM1_ESM.docx-120-ENSG00000268120
Genes (28): ACAA1, B2M, B4GALNT4, BCORL1, CPSF1, CPSF6, DCDC2B, DDX47, DNMT3A, DPH3, ELOF1, FRAT2, HSCB, LTBP3, MCM4, MRPL23, PKLR, PLOD1, RUNX1, SMG1, SPART, SPINT2, STC2, TFPT, UBE2Z, ZDHHC2, ZFTRAF1, ZNF75A

Column: 41419_2025_7562_MOESM1_ESM.docx-120-CTD-
Genes (28): ACAA1, B2M, B4GALNT4, BCORL1, CPSF1, DCDC2B, DDX47, DNMT3A, DPH3, ELOF1, FRAT2, HSCB, LTBP3, MCM4, MRPL23, PKLR, PLOD1, RUNX1, SMG1, SPART, SPINT2, STC2, TBC1D7, TFPT, UBE2Z, ZDHHC2, ZFTRAF1, ZNF75A

Column: 41419_2025_7562_MOESM1_ESM.docx-122-ENSG00000227048
Genes (34): ACE, AHCY, ALG14, ANGEL1, ANP32E, APLP1, BAG2, BEST4, CCDC120, CMTM6, CROT, DDB1, DDX25, EGFL7, HKDC1, LAG3, LIMD1, MAN1C1, PEAK1, POGLUT1, QARS1, RNASE11, SAMD4A, SCARB1, SCCPDH, SGSM2, TMEM115, TOMM34, TRIM28, TRUB2, ZNF169, ZNF414, ZNF764, ZNF841

Column: 41419_2025_7562_MOESM1_ESM.docx-122-RP11-134G8_2
Genes (33): ACE, AHCY, ALG14, ANGEL1, ANP32E, APLP1, BAG2, BEST4, CCDC120, CMTM6, CROT, DDB1, DDX25, EGFL7, HKDC1, LAG3, LIMD1, MAN1C1, PEAK1, POGLUT1, RNASE11, SAMD4A, SCARB1, SCCPDH, SGSM2, TMEM115, TOMM34, TRIM28, TRUB2, ZNF169, ZNF414, ZNF764, ZNF841

Column: 41419_2025_7562_MOESM1_ESM.docx-123-ENSG00000099282
Genes (31): AHCYL1, BACH1, C9, DUSP23, ENPP3, FYRD1, H2AC15, H3C10, ISG20L2, LRBA, MICAL2, MMD, MT1X, NF2, NPR1, OPLAH, PEX7, PHKG2, POM121, PRPF40A, PTCD1, RAB18, SEPTIN2, SERPINF1, SMIM15, STK4, TEX264, TRPM5, ZMYM2, ZNF140, ZNF2

Column: 41419_2025_7562_MOESM1_ESM.docx-123-TSPAN15
Genes (30): AHCYL1, BACH1, C9, DUSP23, ENPP3, FYRD1, H2AC15, H3C10, ISG20L2, LRBA, MICAL2, MMD, MT1X, NF2, NPR1, OPLAH, PEX7, PHKG2, POM121, PRPF40A, PTCD1, RAB18, SERPINF1, SMIM15, STK4, TEX264, TRPM5, ZMYM2, ZNF140, ZNF2

Column: 41419_2025_7562_MOESM1_ESM.docx-124-ENSG00000099377
Genes (27): AKT1, ANKRD54, BPNT1, CCDC150, CDS2, CNST, CYP4V2, DONSON, DSC2, HCCS, IFITM2, IFNAR1, LIMCH1, LRIF1, MAIP1, MED31, NFKBIE, NOM1, NPL, NT5C3A, NT5DC2, PRR35, RFC1, RPL7, SPC25, SULT2B1, ZMAT3

Column: 41419_2025_7562_MOESM1_ESM.docx-124-HSD3B7
Genes (27): AKT1, ANKRD54, BPNT1, CCDC150, CDS2, CNST, CYP4V2, DONSON, DSC2, GPR75-ASB3, HCCS, IFITM2, IFNAR1, LIMCH1, LRIF1, MED31, NFKBIE, NOM1, NPL, NT5C3A, NT5DC2, PRR35, RFC1, RPL7, SPC25, SULT2B1, ZMAT3

Column: 41419_2025_7562_MOESM1_ESM.docx-125-ENSG00000255328
Genes (34): ANKMY1, ATAD2, ATP6V1B1, CAPG, CCDC102A, CCT8, CDC25A, COQ9, CRPPA, DCTN6, DEPDC4, DPP8, DYSF, FOXRED1, GALNT10, HINT2, HSD17B4, KCNH2, LARS1, LPAR2, MRPS22, PODXL, PRKCSH, PSAP, REXO5, RIPK3, SLC26A1, TANGO2, TMEM175, TSTD2, VCAN, WSB1, ZC3H6, ZNF467

Column: 41419_2025_7562_MOESM1_ESM.docx-125-RP11-326C3_12
Genes (32): ANKMY1, ATP6V1B1, CAPG, CCDC102A, CCT8, CDC25A, COQ9, CRPPA, DCTN6, DEPDC4, DPP8, DYSF, FOXRED1, GALNT10, HINT2, HSD17B4, KCNH2, LARS1, LPAR2, MRPS22, PODXL, PRKCSH, PSAP, RIPK3, SLC26A1, TANGO2, TMEM175, TSTD2, VCAN, WSB1, ZC3H6, ZNF467

Column: 41419_2025_7562_MOESM1_ESM.docx-126-ENSG00000131019
Genes (30): ACTR6, ACTRT3, BOD1, BRSK2, BUD13, CCS, CREM, DUS2, GIPC2, GSK3B, KCTD15, LIN52, MARCHF9, MIEF2, NFKB2, NTPCR, PPP5C, RPL8, RPS12, RREB1, RSRP1, SAP25, SCN1B, SLIRP, SMIM10, TANC2, TRPM4, TTLL5, WNT5B, ZNF511

Column: 41419_2025_7562_MOESM1_ESM.docx-126-ULBP3
Genes (29): ACTR6, ACTRT3, BOD1, BRSK2, BUD13, CCS, CREM, DUS2, GIPC2, GSK3B, KCTD15, LIN52, MIEF2, NFKB2, NTPCR, PPP5C, RPL8, RPS12, RREB1, RSRP1, SAP25, SCN1B, SLIRP, SMIM10, TANC2, TRPM4, TTLL5, WNT5B, ZNF511

Column: 41419_2025_7562_MOESM1_ESM.docx-127-ENSG00000121454
Genes (26): ALG10, ARHGAP21, BORA, CUL9, FUT4, G3BP1, HIC2, MAFF, MAP3K11, MED11, MOCS3, MUC12, MYO5A, NT5DC1, NUP37, OCIAD1, PRPF38B, RABEPK, RDH16, RHBG, RNF222, SUGP2, TATDN3, VASP, ZBTB26, ZNF354A

Column: 41419_2025_7562_MOESM1_ESM.docx-127-LHX4
Genes (27): ALG10, ARHGAP21, BORA, CUL9, FUT4, G3BP1, GALT, HIC2, MAFF, MAP3K11, MED11, MOCS3, MUC12, MYO5A, NT5DC1, NUP37, OCIAD1, PRPF38B, RABEPK, RDH16, RHBG, RNF222, SUGP2, TATDN3, VASP, ZBTB26, ZNF354A

Column: 41419_2025_7562_MOESM1_ESM.docx-128-ENSG00000146576; 41419_2025_7562_MOESM1_ESM.docx-128-C7orf26
Genes (34): AMDHD2, ATAD2B, BTF3L4, DDX6, DEPDC5, ERCC5, FZD1, GABBR1, GNS, GSTA4, H2BC13, KBTBD2, KLHL3, KLRG1, KNL1, MEFV, MTIF2, OBSCN, PIR, PNCK, PNPLA6, POLR2K, PRDX1, PRELID3B, PTPMT1, RABGAP1, RCC1, RPS16, RUSF1, SIRT4, SPINT1, TRIM52, VCPIP1, ZNF675
